Paper: PMC5985397
Source: Rummagene, which extracts columns of genes from supplementary tables. Genes are given as human symbols even where the study used another organism, and not in the table's order.

Column: fimmu-09-01175.nxml--Targets
Caption: roles of miRNAs in the regulation of macrophage polarization via modulating transcription factors (Figure **1**)  MicroRNAs (miRNAs) control macrophage polarization by regulating transcription factorsPPAR-δPPAR-γDirectly?SOCS1STAT6STAT3STAT1SOCS3Fra-1JAK1C/EBP-αC/EBP-δIRF4IRF9KLF4MYCBPMYCBPGATA3NF-κB
Genes (11): GATA3, MYCBP, STAT1, STAT6, STAT3, IRF9, IRF4, JAK1, KLF4, SOCS1, SOCS3
